Paper: PMC7433184
Source: Rummagene, which extracts columns of genes from supplementary tables. Genes are given as human symbols even where the study used another organism, and not in the table's order.

Column: 12886_2020_Article_1603.nxml--Gene
Caption: In the 22q**1**  Genes that map to 22q11.23 and that are annotated in the OMIM database. Mutations in five genes in the 22q11.23 region have been reported as causal of Mendelian diseasesCHCHD10MIFSMARCB1SPECC1LUPB1
Genes (5): SMARCB1, MIF, UPB1, SPECC1L, CHCHD10
